Paper: PMC4439169
Gene lists read by software from the paper's tables and supplementary files (Rummagene). Names were converted to human gene symbols, whatever the organism studied; row order is not kept.

Column: pbio.1002152.s012.docx-0-Gene
Caption: results, we chose PEDF as the strongest candidate ligand for the maintenance of GSCs (**S1 Table**)  Proteins enriched in the secretomes of serum-free GSC CM from CSC2 (EGFRvIII+ GSC) compared to the secretomes of paired serum-differentiated CSC2 CM (DIF) or serum-free GSC CM from Ex Vivo (EGFRvIII- GSC) by LC-MS/MS analysis (related to Fig 2).(DOCX)  Click here for additional data file
Genes (26): MDH2 COL6A1 PARK7 NUCLEOLIN CHI3L1 GAPDH MDH1 ENO1 NES APEX1 TBCA PDIA4 LDHB PEBP1 SERPINF1 TPT1 LDHA FSCN1 PGK1 A2M PSMA7 DLD SPOCK2 CKB BCAT1 GPI
